Paper: PMC12821980
Gene lists read by software from the paper's tables and supplementary files (Rummagene). Names were converted to human gene symbols, whatever the organism studied; row order is not kept.

Column: 40360_2025_Article_1064.nxml-Table_2-Gene
Genes (5): MMP13, PLAU, KDR, NQO1, MMP12
